Source: Rummagene, which extracts columns of genes from supplementary tables. Genes are given as human symbols even where the study used another organism, and not in the table's order.

Genes (5): CCNE2, MMP1, GAPDH, MDM2, CDKN1A
Column: FSB2-39-e70568.nxml-TABLE_1-Target

Paper: PMC12036745
